Paper: PMC13807163
Gene lists read by software from the paper's tables and supplementary files (Rummagene). Names were converted to human gene symbols, whatever the organism studied; row order is not kept.

Column: v1.xml-Table_6-Group
Genes (6): AKT1 CPQ DPEP1 GATA3 PC PPP1R3A
